Gene lists read by software from the paper's tables and supplementary files (Rummagene). Names were converted to human gene symbols, whatever the organism studied; row order is not kept.

Genes (5): GSDMD, GSDMB, GSDME, NLRP3, GSDMC
Column: 12964_2024_Article_1932.nxml-Table_3-Targeted_component

Paper: PMC11566483
